Source: Rummagene, which extracts columns of genes from supplementary tables. Genes are given as human symbols even where the study used another organism, and not in the table's order.

Genes (16): HDAC1, HDAC11, HDAC2, HDAC3, HDAC4, HDAC5, HDAC6, HDAC7, HDAC9, SIRT1, SIRT2, SIRT3, SIRT4, SIRT5, SIRT6, SIRT7
Column: KEPI_19_2309824.nxml-Table_1-Gene

Genes (8): HDAC1, HDAC2, HDAC4, HDAC5, HDAC9, SIRT1, SIRT2, SIRT5
Column: KEPI_19_2309824.nxml-Table_2-Gene

Paper: PMC10878021
